Paper: PMC7447315
Source: Rummagene, which extracts columns of genes from supplementary tables. Genes are given as human symbols even where the study used another organism, and not in the table's order.

Column: Supplementary_Data2.xlsx-Different_Gene-Unnamed_1
Caption: that the paper was soaked with approximately 0.5 µl of fluids per 1 mm (**Table SI**)
Genes (623): HMGA2, VWA1, EIF5A2, FAM216A, KRIT1, IGF2BP3, SATB1, DPP4, IL11, THBD, SLC40A1, CST2, PROS1, NUCB2, CELF1, MZT1, CDC25C, PPP2R1B, ST3GAL1, PSPC1, CLIP4, MORN4, TPK1, KDM7A, HS3ST1, NEK2, AFF4, INSC, GOLM2, AKIRIN2, DAAM1, CIT, TASOR, RDM1, ARL6, RAD51B, KIF14, ATPAF1, NEGR1, SHISA3, TMX3, CCPG1, KRTAP2-3, NXT2, GRAMD1B, CHMP7, ZCCHC10, DEDD, ZNF614, SPCS3, TMEM170A, MAP3K20, FOXQ1, PLEKHB2, NREP, DDX31, PDE12, CAVIN2, PTX3, ZNF804A, CDK14, GGTLC1, PNPLA4, CTHRC1, TRIP13, SERP1, KLHL24, FGFR1, CEBPD, IL1RAP, PKIA, NPR3, LOXL4, GRB10, PECAM1, LSM8, TET3, ARMCX5-GPRASP2, SLC36A1, CSNK2A2, C5orf15, CREBL2, TAGLN, TSPYL4, IRS2, SLC2A14, ABCC3, TTLL11, VSNL1, CHMP2B, AKT1, GPRASP2, AKR1C2, RNF128, RGS7, ITGB8, AK4, CD276, ZNF706, LYPLAL1, SLC25A30, EPB41L5, COL8A1, GTF2H3, FAT4, DIPK2A, ISCA1, ANKRD20A1, PGF, TNFSF15, PKD2, PLLP, LURAP1L, LOX, NRG1, SCD, GGT1, RRAGD, CGNL1, WFDC3, DZIP1, GCNT2, ERP44, KIF23, LCORL, CEP57L1, FBXL13, TRIM26, VAMP4, TGFBI, TXNIP, BIRC5, SPOCK3, RALB, ZNRF2, XXYLT1, GNA15, PIMREG, KRTAP12-1, RCC1, RUNDC3B, PHF20L1, EDNRB, DENND4C, CDKN2C, UGCG, DSC2, TLR2, BCL6, MT1X, RACGAP1, PCDH7, ARHGDIB, YPEL2, KLF7, SYNC, PPP2R2D, MAL2, CREB5, TBXAS1, DAZAP2, MIGA1, CPM, ADPGK, ADAM17, LONRF1, HMMR, MRFAP1L1, SMAD7, FAM89A, SLC46A1, LETM1, PTPRR, NALCN, PAFAH2, GPRC5A, FAM43A, BANK1, TXK, NAA30, NAA38, KISS1, FKBP4, BDNF, SPATS2L, PARD6B, RUMY2, ID3, MLX, YOD1, GATA2, CCL28, CLVS1, SNX16, ARHGAP19, PITPNA, CABYR, RNASEL, NANOS1, CDKN2D, PCIF1, SPATA2, AMMECR1, ZNF175, PLAG1, SPAG5, KIF22, SWT1, OAS3, EXPH5, PICALM, RNF38, DIPK1A, CNTRL, PPARA, CYP1B1, ID4, WSB2, COQ4, BHLHE40, ORAI3, CDS2, FZD8, PRELID2, C6orf47, PAQR5, ABI3BP, RUMY3, PER3, DEF6, NR3C2, BTF3L4, ENTPD7, TMEM260, MAPK9, PLAGL2, CDK2, NSD3, ANO7, MR1, RNASEH2A, ABHD4, HIVEP1, ITGAV, ZBTB1, KLRC3, HIC2, SOX21, RHOBTB1, ANKRA2, GDPD1, CFP, RNF13, MAPK6, EDEM1, ASPH, SERPINI1, CAMLG, PLK1, ATP7B, SEC14L2, TSPYL5, NRK, MTOR, FRMD3, PTGS1, BNIP3L, ARTN, RNF141, GUCY1B1, TNFSF10, GYG2, FKBP5, GPR137B, ADIPOR2, CD274, YPEL3, LMNB1, FAM13A, NAP1L3, CLTCL1, HSD11B1, SP100, DBF4B, BIRC3, ELP1, PPP2R5A, PFKFB4, CD163L1, APOL3, PRDM4, PRKAA2, ITGB1BP1, CENPE, TMEM171, IMPDH1, KIAA0408, CDKN1C, ACVR2B, TCFL5, AMIGO2, SPNS2, TNIK, DDIT4, ARFGAP3, RCE1, BIN3, COL5A1, NDRG1, LOC102724197, P4HA1, CALM3, DDX5, ALDOC, LBH, EEF1A1, CDCA7L, GNPDA2, SLA, LOC102724428, SACK1D, SERPIND1, PMS1, CASP1, ZFAND4, DLG1, RAP1B, ARHGAP12, RORA, SPOPL, RIOX1, PAPPA, HSPA2, FCHO2, ANXA4, ALG5, HIF1AN, ABHD5, NAPEPLD, PKIB, MCM6, ABCD3, EGFR, ATP6V0D2, CRADD, MSRB3, VLDLR, ABL2, ENAH, CSF1, TLR4, ARSJ, LAMTOR4, SHROOM3, CNEP1R1, GSKIP, RAB37, MNAT1, TNFAIP3, PDK1, ITGA5, ALG9, PDLIM4, STMN1, CALB2, EGLN3, CCL2, LEPR, USF3, HIVEP2, ID1, BMP2, TET1, SLC14A1, RUMY4, AKR1C1, ELOVL6, TKT, MRPL33, HCCS, TNFSF4, RAP1A, CCDC59, PCMTD1, WASF3, STX3, AFAP1, ADGRF5, ATP5MC3, CLIC5, SIX1, FMNL2, SPCS1, DYRK2, E2F6, EIF2S1, ACKR3, ZNF681, QKI, GAREM1, DHFR2, FNIP2, CCND2, BRWD1, NFIX, CCNG2, COX7B2, KIF7, CDCA3, FOXO1, RGP1, EGF, E2F8, QTGAL, BAZ2A, ARHGAP5, GGTLC3, CST1, TLCD4, TCF4, SDC1, ARRDC4, PEX19, PLAT, TPP1, RCHY1, TMTC3, LRP10, NEURL1B, METTL9, PPP1R3B, PTGER4, AMPD3, MANSC1, LAMC1, OAS2, ARL4A, CA9, MEGF8, SLC2A3, ZDHHC12, RECK, TRMT2B, TCN1, TACC3, ATP7A, FAT3, LY75, RBPMS2, VNN1, LDAF1, ACAD10, SLC16A4, CSF2, ADAMTS9, PIF1, DOCK9, FLG, ACTBL2, TMEM38A, PRSS1, MTCL3, NAF1, RAN, PSMC2, HBP1, KRTAP12-2, TMEM167A, PI16, PTPN21, PRSS2, DMBT1, EMP1, KIF20A, RASD1, USP31, PGK1, DNAJC6, GTF2H5, C1orf115, CDC37L1, IFT122, TMCC3, SEPTIN8, PAOX, CEP78, LTB4R, IER3IP1, RUMY1, RPUSD4, LXN, TMEM65, CAMKK2, MATCAP2, MAGEC1, CDKN1A, ZNF25, FHL1, GLRX, MANBA, TROAP, GPR87, COX15, PGAP6, KDM3A, CNOT4, HACD3, ZC3HAV1L, PAFAH1B1, SPTBN1, SLC4A4, BHLHE41, SCARB2, USP13, AK5, PRSS23, ARRDC3, TRIM59, STC1, REEP3, TRUB1, SEMA3B, TFRC, KLF9, THBS3, NUDT12, BIRC2, PAIP1, NFIA, PDCD7, MAML3, HAS3, MAP2K5, CAV2, R3HDM4, EPHA4, UBE2N, TMEM106B, ARL2BP, TMEM64, MYBL1, MRPL4, CD58, SIK1, GSN, PFKFB2, TIPE1, RGS4, ANGPTL4, TM4SF19, GANAB, ADGRF4, TRIB1, PPARGC1A, SMARCE1, MED28, PRC1, S100PBP, CISD1, RPP40, SLC25A25, AK2, TFPI2, SPC25, CELF2, RBM15B, RAB8B, AP1M2, ITGA10, FAM162A, DNAAF4, HNRNPUL2, PPP6C, ADAM8, CREBRF, LIFR, CCNA1, NUBPL, COPS8, NHLRC3, PRSS3, RFC5, PRPF19, EGR2, GFPT2, BNIP3, TMEM54, HDAC9, NAA15, IL18, NRROS, JAGN1, SPINK1, SELENOT, SERPINE2, NOL4L, RAB5A, USP2, TBL1XR1, AKAP1, BEND6, SPAG4, GGTLC2, CTSD, KLHL42, RCSD1, KIFC1, KCTD20, BAZ2B, TESMIN, POFUT4, FRMD4A, VEGFA, SCG5, H2BC11, SELPLG, GPC6, TDG, CALM2, SLC25A35, LOXL2, GASK1B, COL1A2
